Paper: PMC2678087
Gene lists read by software from the paper's tables and supplementary files (Rummagene). Names were converted to human gene symbols, whatever the organism studied; row order is not kept.

Column: 1465-9921-10-29.nxml--Potential_COPD_biomarker
Caption: such, many of the potential biomarkers that have been suggested for COPD, including proteins [50,5**1**]  Potential COPD biomarkers and other diseases in which they have been implicatedClara cell protein-10/16C-Reactive ProteinEndothelin-1IFN-gammaIgGIL-1IL-4IL-6IL-8IL-10IL-12IL-13IL-18IP-10MMP-2MMP-12MyeloperoxidaseNeutrophil elastaseTIMP-1TNF-alpha
Genes (12): CXCL10, MMP2, IL13, IL18, TIMP1, MMP12, IL6, IL1B, IFNG, IL10, IL4, TNF
